Gene lists read by software from the paper's tables and supplementary files (Rummagene). Names were converted to human gene symbols, whatever the organism studied; row order is not kept.

Genes (8): CCNE1 TP63 NAT2 SLC14A1 PSCA TACC3 GSTM1 MYC
Column: bgx102.nxml--Nearest_gene; bgx102_suppl_supplementary_tables.docx-36-Nearest_gene; bgx102_suppl_supplementary_tables.docx-37-Nearest_gene
Caption: analysed the top ten combinations of two, three and four variants in these subgroups (**Table 4**)  Variants in the ten best four-variant combinations differ between smokers and never smokersGSTM1UGT1ANAT2SLC14A1PSCACBX6-APOBEC3ATP63TACC3CCNE1MYC

Genes (6): SLC14A1 PSCA CCNE1 MYC TP63 NAT2
Column: bgx102_suppl_supplementary_materials_methods.docx-0-Nearest_gene
Caption: Click here for additional data file

Paper: PMC5862341
